Paper: PMC8155538
Source: Rummagene, which extracts columns of genes from supplementary tables. Genes are given as human symbols even where the study used another organism, and not in the table's order.

Column: fcell-09-653138.nxml--Gene
Caption: Nephronophthisis is caused by mutations in 22 genes (full list in **Table 1**)  Localization of NPH proteins and associated phenotypesNPHP1NPHP4NPHP5NPHP6NPHP8NPHP11NPHP17SLNS9NPHP12NPHP13NPHP2NPHP3NPHP9NPHP16NPHP10NPHP15NPHP18NPHP21NPHP7NPHP19NPHP14NPHP20
Genes (19): CEP164, ZNF423, IFT172, NPHP1, CEP83, NEK8, ANKS6, NPHP4, SDCCAG8, INVS, DCDC2, NPHP3, CEP290, RPGRIP1L, GLIS2, ADAMTS9, MAPKBP1, TMEM67, IQCB1

Column: fcell-09-653138.nxml--Locus
Genes (20): TMEM67, DCDC2, IQCB1, GLIS2, INVS, SDCCAG8, IFT172, RPGRIP1L, ZNF423, TTC21B, CEP290, CEP83, CEP164, NPHP1, ANKS6, MAPKBP1, NPHP3, WDR19, NPHP4, NEK8
